Gene lists read by software from the paper's tables and supplementary files (Rummagene). Names were converted to human gene symbols, whatever the organism studied; row order is not kept.

Genes (74): C1S, AICDA, C1RL, MAD2L2, FCER1G, TNFSF13, C1QA, EXO1, LOC102723407, NSD2, PARP3, CLCF1, ATAD5, IL10, FCGR2C, NOD2, IL2, FCGR2A, PTPRC, BCL10, CSF2RB, IL9R, C6, SUSD4, IL2RB, PAXIP1, IGLL5, IL4, TRAF3IP2, C2, PTPN6, TFRC, GAPT, HPX, CR1L, MYD88, BATF, C1QC, C8G, C1R, FCGR3B, CD81, CD74, C4BPB, RNF168, SHLD2, BCL3, UNG, C1QBP, IL21R, CARD9, NBN, C5, CFI, HSPD1, C8B, CR1, PMS2, FOXP3, CCR6, BCL6, LTA, APLF, FOXJ1, IL4R, TLR8, ZP3, C1QB, EXOSC3, NFKBIZ, TCIRG1, MASP2, SLA2, FCGR2B
Column: 12672_2025_3575_MOESM1_ESM.xlsx-Sheet1-GOBP_B_CELL_MEDIATED_IMMUNITY_signal

Genes (153): B2M, PRF1, PLA2G4A, SHLD2, NFKBIZ, TAP2, C1S, RIPK2, JAK2, NOTCH1, FADD, EXO1, C5, CCR6, EXOSC3, HLA-B, TNFRSF1B, KLRC1, FUT7, GAPT, HLA-DRA, FCGR3B, AHR, BCL3, TRAF2, TNFSF13B, PTPN6, CD4, IL20RB, LILRB1, CD81, CCR2, LTA, IL2RB, IL18R1, IFNB1, IL1B, TLR8, C8B, LY9, SLC11A1, IL2, BATF, FZD5, FCGR2A, FCER1G, NBN, C1R, APLF, BCL10, RELB, HLX, RORA, C1QBP, BCL6, MASP2, NFKBID, IRF4, SLAMF1, CLEC7A, MAD2L2, ZP3, LOC102723407, MR1, TFRC, CSF2RB, HSPA8, C1QC, IGLL5, IL21R, RAB27A, CR1, CD74, NFKB2, IL1R1, SLA2, RFTN1, MICA, CFI, IL4, IL33R, C1QA, UNC13D, C1QB, C6, JAK1, WAS, CTSH, CLEC6A, BTN3A3, CRTAM, FOXP3, C2, TCIRG1, CR1L, AICDA, PMS2, HPX, MYO1G, PAXIP1, MYD88, JAK3, FOXJ1, IL33, CARD9, MALT1, CD80, ARG1, HLA-C, C8G, TNFAIP3, MTOR, IL23R, CLCF1, ZBTB1, SLAMF6, CD1A, NOD2, PARP3, MICB, STAT3, HSPD1, HFE, NSD2, ANXA1, IL6, IL4I1, ADAM17, FCGR2C, RNF168, TNFSF13, HLA-DRB1, ICAM1, DENND1B, C1RL, TRAF3IP2, ENTPD7, IL10, ZC3H12A, CLC, IL7R, C4BPB, SUSD4, ATAD5, IL4R, JUNB, IL9R, SOCS3, FCGR2B, UNG, HLA-A, CD1B, PTPRC
Column: 12672_2025_3575_MOESM1_ESM.xlsx-Sheet1-GOBP_ADAPTIVE_IMMUNE_RESPONSE_BASED_ON_SOMATIC_RECOMBINATION_OF_IMMUNE_RECEPTORS_BUILT_FROM_IMMUNOGLOBULIN_SUPERFAMILY_DOMAINS_signal

Genes (192): TRAF2, CD1B, IL7R, SNX6, CR1, FOXP3, HSPD1, GATA1, IL4R, C1QBP, ADAM17, C1QB, NKG7, CBL, MICB, C2, C1QA, PLA2G1B, TYROBP, DDX21, KMT2E, IL1R1, BST2, KLRC1, SLA2, FUT7, AHR, WDR1, LILRB1, LYN, CRK, CCR2, HSPA8, NSD2, RASGRP4, UNC13D, MASP2, ZBTB1, S100A13, RAC2, RAB44, FCER1G, ARL8B, RFTN1, CD300A, HLA-B, CD1A, IL4, TRAF3IP2, BCL6, TUBB4B, ARG1, ATAD5, CTSH, IL2, LTA, B2M, FADD, NCR1, LAT, IL9R, RNF168, HLA-A, PARP3, IL2RB, SPI1, PTPN6, RNF19B, VAV1, RABGEF1, TCIRG1, TUBB, TREM1, GAPT, CD177, PRF1, EXO1, FZD5, IL20RB, WAS, SLAMF6, SLAMF9, C1RL, CLEC7A, CR1L, TAP2, BATF, FGR, MR1, ITGB2, C5, NR4A3, MALT1, SLC18A2, CD74, C6, TNFRSF1B, RIGI, VAMP7, STX4, IL13, CFI, TUSC2, BTN3A3, FCGR2A, NBN, HLA-DRB1, C1QC, SLAMF1, ELANE, TLR8, STXBP2, CCL3, LOC102723407, IFNB1, ZP3, APLF, DENND1B, BCL3, KLRB1, C8B, IL6, MAD2L2, PTPRC, LAG3, JAK3, PLEKHM2, FOXJ1, PTGDR, SHLD2, CD81, IRAK4, C8G, CLC, FCGR2C, PMS2, IL21R, NOD2, ICAM1, SUSD4, PAXIP1, MYD88, CSF2RB, CD80, EXOSC3, CXCL6, IL18R1, VAMP8, F2RL1, AZU1, PRDX1, HLA-DRA, FES, IL23R, ITGAM, JAGN1, UNG, IGLL5, RASGRP1, CD160, IL18RAP, C1S, TNFSF13, AICDA, IL1B, CRTAM, NFKBIZ, BCL10, TFRC, HPX, HFE, CD96, ADGRE2, ADORA2B, GRB2, IL4I1, GZMB, CARD9, HLA-C, FCGR2B, CLCF1, SLAMF7, RAB27A, FCGR3B, C1R, CCR6, MICA, C4BPB, DNASE1, GFER, IL10, MYO1G
Column: 12672_2025_3575_MOESM1_ESM.xlsx-Sheet1-GOBP_LEUKOCYTE_MEDIATED_IMMUNITY_signal

Genes (28): NOD2, PTPN6, BCL3, C5, C2, CR1L, C1R, C8G, PTPRC, ZP3, LTA, EXO1, C1QA, CR1, C1QB, CD81, C6, CFI, C1QC, C1QBP, C4BPB, SUSD4, C1S, C1RL, FOXJ1, C8B, FCGR2B, MASP2
Column: 12672_2025_3575_MOESM1_ESM.xlsx-Sheet1-GOBP_HUMORAL_IMMUNE_RESPONSE_MEDIATED_BY_CIRCULATING_IMMUNOGLOBULIN_signal

Genes (146): RASGRP1, C6, SLA2, C1QB, LOC102723407, ZBTB1, LILRB1, HSPD1, IL2, ARG1, MALT1, IFNB1, C1QA, TLR8, IGLL5, CD1B, FCGR3B, CRTAM, MASP2, TFRC, C2, TRAF2, CRK, ATAD5, C4BPB, TAP2, IL21R, AICDA, NFKBIZ, ZP3, IL6, C1QC, PRF1, CR1L, KLRC1, IL20RB, HLA-B, HLA-A, PRDX1, FCGR2A, FCGR2B, NOD2, IL1B, RFTN1, MICB, TCIRG1, MICA, FUT7, SHLD2, LTA, RAB27A, CCR6, C1R, TNFRSF1B, HSPA8, SUSD4, HFE, NKG7, C8B, AHR, BATF, GRB2, GZMB, DENND1B, IL23R, TNFSF13, TUBB4B, MAD2L2, GAPT, IL4R, CARD9, EXO1, PLEKHM2, IL10, KLRB1, IL7R, MR1, SLAMF6, UNG, IL1R1, CR1, WAS, IL4I1, IL18R1, PAXIP1, C1QBP, C8G, IL2RB, ARL8B, NBN, HLA-C, CLC, CCR2, CLCF1, CSF2RB, C1RL, IL9R, RNF168, B2M, MYD88, HLA-DRA, FOXJ1, BCL3, FOXP3, PMS2, CD74, VAV1, NCR1, CD96, CFI, BCL10, BCL6, CD160, RNF19B, TUBB, IL18RAP, NSD2, LAG3, CTSH, GFER, BTN3A3, FCGR2C, CD81, CD1A, PARP3, VAMP7, PTPRC, FZD5, HPX, IL4, CD80, HLA-DRB1, C1S, FADD, ICAM1, SLAMF1, C5, MYO1G, FCER1G, TRAF3IP2, RASGRP4, EXOSC3, SLAMF7, APLF, UNC13D, PTPN6
Column: 12672_2025_3575_MOESM1_ESM.xlsx-Sheet1-GOBP_LYMPHOCYTE_MEDIATED_IMMUNITY_signal

Genes (27): C1S, CFD, MASP1, SUSD4, CR1L, CFI, C4BPB, C1R, FCN1, CFHR4, C6, CR1, IL1B, CFP, MASP2, C1QBP, C1RL, C1QC, VSIG4, C8B, C1QB, C5, CFB, C2, C1QA, PHB2, C8G
Column: 12672_2025_3575_MOESM1_ESM.xlsx-Sheet1-GOBP_COMPLEMENT_ACTIVATION_signal

Genes (31): ANXA1, TRAF3IP2, SPI1, VAMP8, CD177, CD300A, CCL3, ITGAM, IL18RAP, FCER1G, DNASE1, FCGR2B, PLA2G2A, CXCL8, VAMP7, CCR2, KARS1, KMT2E, CCL5, STXBP2, F2RL1, CAMP, PRG3, STX4, MYD88, ITGB2, GRN, IL15, TYROBP, CXCL6, CXCR2
Column: 12672_2025_3575_MOESM1_ESM.xlsx-Sheet1-GOBP_GRANULOCYTE_ACTIVATION_signal

Genes (20): HLA-DMA, HLA-C, HLA-DPA1, HLA-B, HLA-DRA, HLA-DMB, HLA-A, HLA-DOA, B2M, MR1, HLA-DPB1, HLA-DRB1, HLA-F, HLA-DRB5, HLA-E, HLA-DQB1, HFE, HLA-G, CD74, HLA-DQA1
Column: 12672_2025_3575_MOESM1_ESM.xlsx-Sheet1-GOCC_MHC_PROTEIN_COMPLEX_signal

Genes (28): KCNB1, GABRA6, KCNC1, GABRA4, GABRA2, OPRD1, SHISA8, GABRG1, GABRG3, TRPV1, GABRG2, INSR, HPCA, TACR3, ATF4, MPP2, KCNC2, DDN, SHISA9, LAMP5, GABRE, KCNC3, SHISA7, GABRA1, GABRA3, SLC12A5, GABRA5, GRIA1
Column: 12672_2025_3575_MOESM2_ESM.xlsx-Sheet1-GOCC_DENDRITE_MEMBRANE_signal

Genes (37): KCNC3, GABRG1, GABRA6, GABRA4, GABBR1, GABRG2, SHISA8, HPCA, SPTBN1, DDN, SLC12A5, UNC5A, GABRA2, ANK1, MYO1D, GABRE, CNTNAP2, TRPV1, TACR3, INSR, GABRA5, SHISA9, GRIA1, CLRN2, MAPT, KCNB1, KCNC1, LAMP5, GABRA1, MPP2, OPRD1, GABRG3, GABRA3, SHISA7, ATF4, KCNC2, KCNJ11
Column: 12672_2025_3575_MOESM2_ESM.xlsx-Sheet1-GOCC_NEURON_PROJECTION_MEMBRANE_signal

Genes (39): DRD2, KCNC2, GABRB2, CDH13, LRRTM2, NLGN2, LPAR1, ERC2, ARFGEF2, PLCB1, LHFPL4, GABRA5, GAD2, GABRA1, CBLN4, CALB1, DISC1, SST, GABRA4, CLCN3, MDGA1, GABRD, ABHD6, SLC6A17, LRFN5, GRID1, SLITRK1, GABRG3, BSN, SLC32A1, GABBR1, IQSEC3, SV2A, NPY, ATP2B3, GABRA2, GUCY1A1, GABRG2, GAD1
Column: 12672_2025_3575_MOESM2_ESM.xlsx-Sheet1-GOCC_GABA_ERGIC_SYNAPSE_signal

Genes (12): GABRG1, GABRA3, GABRD, GABRA6, GABRA1, GABRB2, GABRA4, GABRB3, GABRG3, GABRA2, GABRA5, GABRG2
Column: 12672_2025_3575_MOESM2_ESM.xlsx-Sheet1-GOCC_GABA_RECEPTOR_COMPLEX_signal

Genes (79): CATSPERZ, HTR3D, SCN2B, KCNV2, MICU3, CACNG2, CACNG8, SCN1B, KCNS3, UNC80, CNGA1, CATSPERT, DLG4, CACNA1I, SMDT1, KCNC1, KCNC2, CASQ2, KCNAB1, MICU1, SNAP25, KCNQ2, CTTN, SESTD1, RYR1, SCN11A, KCNQ3, CACNG3, KCNMB4, KCNK1, RYR2, HTR3B, AKAP6, CACNA1H, KCNB1, KCNN1, TRPV6, HCN1, PKD2L1, CALM1, KCNH4, KCNJ4, SCNN1G, KCNMA1, KCNV1, CNGB3, KCNS2, KCNB2, KCNG2, VAMP2, KCNMB2, ABCC8, CALM2, KCNJ3, CATSPERG, KCNJ6, CACNA1D, STX1A, KCNA4, CACNG7, TRPC1, DLG2, CALM3, TRPM4, KCNC3, KCNJ2, CACNA1B, SCN5A, SCN3B, KCNH5, CNTNAP2, KCNA1, HCN2, LRRC26, CATSPER2, CACNA2D2, KCNJ11, KCNA5, CACNA2D3
Column: 12672_2025_3575_MOESM2_ESM.xlsx-Sheet1-GOCC_CATION_CHANNEL_COMPLEX_signal

Genes (171): GABRB2, SHISA8, SNAP91, KCNC3, KCNJ4, STX1A, FAIM2, LRRTM3, PTPRA, STRN, ABHD6, ERC2, OPRK1, DLG2, KCNK1, KCTD8, ABHD17B, DNM1, PRRT1, PTPRD, ACP4, RIMS1, GRIA1, SYNJ1, TIAM1, SORCS2, LRFN5, RIMS2, NLGN2, SLC6A4, LPAR1, RPH3A, CHRNB4, SEMA4F, DRD2, GABRE, NECTIN1, SLC4A8, CHRNA7, ATAD1, FLRT3, UNC13C, CHRNB3, CACNG8, KCNJ11, SNAP25, KCNC2, CACNG3, SHANK1, CLSTN2, PRKCG, GABRG2, KCNMA1, GABRG1, HIP1R, ATP2B3, PSEN1, CHRNA1, ABHD17A, RIMS3, SHC4, CNTNAP2, SYNDIG1, LRRC4B, GABRB3, MTMR2, CHRM1, IQSEC3, SYT1, DLG1, GABRA6, LRFN1, ADAM11, KCNC1, HTR5A, SYT7, GAD2, GRIN2A, SLC1A6, KCNJ3, ANK3, GRIN1, CNTN6, DCC, LRRTM4, CHRNA4, KCNJ9, NDUFS7, GABRG3, GRID1, HCN1, IL1RAPL1, SYT11, EPHA4, ADAM10, UNC13A, CBLN1, CLSTN1, SYP, GRM7, GRIN2B, SRGAP2, GABRA5, ANK1, CRYAB, P2RX6, HTR3D, KCTD16, SHISA7, DDN, CNTN2, TMEM240, LRFN3, SLC6A7, GABRA3, SLITRK1, SLC5A7, ADGRL1, GLRA2, GRM1, PDE2A, CHRM2, GABBR1, CHRM3, GLRA3, DNM3, HTR2A, TRPV1, LRFN2, CACNG2, DLG4, SYDE2, PTPRT, IGSF21, KCNA1, GRM5, HTR3B, RGS7BP, LRRTM2, KCNB1, LHFPL4, HTR1B, LIN7B, GRM3, CHRNA2, FBXO2, SEMA4C, SHANK2, LRRC7, GABRA1, KCNJ2, GABRA4, STXBP1, CNTNAP4, SHISA9, GABRD, PICK1, NTNG2, CACNG7, KCNA2, SHANK3, GRIN3A, CDH8, NPTN, OPRD1, GRIP1, DNAJC6, ADORA3, PTPRS, GABRA2, LRRC4
Column: 12672_2025_3575_MOESM2_ESM.xlsx-Sheet1-GOCC_SYNAPTIC_MEMBRANE_signal

Genes (42): KCNQ2, KCNA1, KCNV2, VAMP2, ABCC8, LRRC26, KCNC3, CALM3, KCNJ2, KCNC1, KCNJ11, KCNMA1, KCNN1, CALM1, KCNK1, KCNMB4, KCNJ3, KCNMB2, KCNH4, HCN2, KCNA5, KCNC2, KCNS2, HCN1, STX1A, DLG2, KCNB2, KCNB1, KCNS3, KCNQ3, DLG4, KCNJ6, SNAP25, KCNA4, KCNAB1, KCNH5, CALM2, CNTNAP2, KCNV1, KCNJ4, CTTN, KCNG2
Column: 12672_2025_3575_MOESM2_ESM.xlsx-Sheet1-GOCC_POTASSIUM_CHANNEL_COMPLEX_signal

Genes (123): CASQ2, GABRA6, KCNH8, GRIN2A, CATSPERZ, KCNQ2, STXBP5, SHISA8, KCNJ11, KCNC1, SMDT1, SCN5A, SCN2B, KCNJ6, SHISA9, TRPV6, AKAP6, KCNC3, KCNN1, HTR3D, LRRC8D, MICU3, CACNA2D3, CNTNAP2, CACNA2D2, GABRA5, SCN1B, KCNA4, ABHD12, SESTD1, PACC1, GABRG3, CACNA1D, CACNA1I, GRIN2B, GLRA3, KCNJ4, CTTN, VWC2, RYR2, GRIN1, SLC17A7, KCNK12, SCN11A, GABRA1, CATSPERG, MICU1, KCNG2, SCN3B, KCNMB4, OLFM3, STX1A, ABCC8, CALM1, HTR3B, SCNN1G, DLG2, KCNK1, KCNAB1, KCNV1, KCNS2, TRPM4, KCNS3, CNGB3, KCNJ12, NALCN, KCNV2, CALM2, GABRD, KCNU1, GABRG2, SLC17A6, CATSPERT, GABRB2, GABRA4, GRIA1, CATSPER2, KCNMB2, ABHD6, KCNB2, GLRA2, SNAP25, TTYH2, KCNA1, UNC80, CACNG3, GABRG1, KCNC2, GABRA3, CACNA1H, CHRNA7, GRIN3A, RYR1, KCNH4, SHISA7, TRPC1, KCNQ3, KCNA5, VAMP2, KCNH5, KCNB1, PKD2L1, CALM3, CACNA1B, HCN2, CACNG2, CHRNA1, KCNH6, DLG4, GABRA2, KCNJ9, CHRNA4, CHRNB3, KCNJ3, CNGA1, GABRB3, TPCN1, KCNJ2, KCNMA1, CACNG8, CACNG7, KCNK10, HCN1
Column: 12672_2025_3575_MOESM2_ESM.xlsx-Sheet1-GOCC_MONOATOMIC_ION_CHANNEL_COMPLEX_signal

Genes (69): ARHGAP33, SYT11, KIF3B, ZMYND8, EPHA4, HOMER1, HPCA, MAPT, NOS1, PTK2, SHISA7, RPH3A, ABHD17A, P2RX6, ARHGAP44, GRIN2A, KCNJ2, SRGAP2, FRMPD4, NEURL1, DIP2A, STRN, ABHD17B, DOCK10, GRIN1, ARFGEF2, SHISA9, PPP3CA, ARHGAP32, NGFR, LRRC4, OPRD1, MTMR2, LZTS3, PSD, KCNA4, SHANK2, SLC8A2, MPP2, CDK5R1, SORCS2, KCNC3, GRIA1, CTTN, SHANK1, HIP1R, GRM5, GABBR1, DLG4, SYNDIG1, FBXO2, ABI2, ANKS1B, GRM3, ASIC2, CALB1, TIAM1, RGS7BP, SLC1A1, DRD2, SHANK3, PALM, CRYAB, DDN, LPAR1, SHISA8, DNM3, CAMK2A, TRPV1
Column: 12672_2025_3575_MOESM2_ESM.xlsx-Sheet1-GOCC_NEURON_SPINE_signal

Genes (146): LIN7B, BSN, GNG3, EPHA4, ANKS1B, NECTIN1, CPEB3, RTN3, DLG1, GRID1, PTPRD, CACNG7, STXBP5, PRKAR1B, SLC1A1, SEMA4C, MTMR2, SH2D5, INSYN2B, OPRD1, SORCS2, SHANK3, ABHD17B, SHANK2, GIT1, CHRM1, BACE1, NGFR, PJA2, SYT1, DCC, LRRTM2, DLG4, ARHGAP44, VTI1A, TIAM1, GRIP1, DTNB, SLITRK1, NSF, CHRM2, CALB1, GPR50, SYT9, ARFGEF2, GRM7, FAM81A, SPTBN1, HIP1R, NEURL1, PRRT1, SHISA9, SYT11, PRKCG, PRKCZ, GRM5, HOMER1, CDKL5, CACNG8, SRCIN1, SLC8A2, ATP1A3, PTPRT, LRRTM3, SYNDIG1, ARHGAP32, GRIN2A, SHANK1, GRM1, DNAJC6, IQSEC3, CPEB1, P2RX3, PTPRS, PDYN, CABP1, SHISA8, C1QL3, SHISA7, DNM3, ABHD17A, SPOCK1, RTN4, LZTS3, CACNG2, SEMA4F, PKP4, CACNG3, KALRN, SYT7, SLC8A1, PALM, SLC4A8, CLSTN1, LRRC7, FLRT3, PRR12, SLC30A3, NEFH, NCS1, LRFN2, NCK2, CDK5R1, DISC1, PLXNA4, DLG2, TSC1, DLGAP2, ADAM10, MAL2, LRFN3, PSD3, GRM3, GRIA1, NOS1, PSD, YWHAH, SYN2, CALCA, LRFN1, CAMK2A, SH3GL3, IQSEC1, FABP5, GRIN3A, INSYN2A, CLSTN2, TANC1, RGS7BP, ROGDI, LRFN5, DMTN, MPP2, RTN1, RPS19, SRGAP2, USP6, PRNP, SYN1, STRN, GRIN2B, LRRC4, PICK1, SYN3, GRIN1, NPTN
Column: 12672_2025_3575_MOESM2_ESM.xlsx-Sheet1-GOCC_NEURON_TO_NEURON_SYNAPSE_signal

Genes (115): SEMA4F, PALM, SRCIN1, RGS7BP, GABRA2, PRKCG, PRKCZ, TANC1, DNM3, SHANK3, PICK1, PJA2, ARHGAP32, SYN1, CLSTN1, SHANK2, HIP1R, SH3GL3, SYNDIG1, IQSEC1, SPOCK1, PSD3, PTPRT, SRGAP2, PKP4, GABRB2, GRIN3A, GRIP1, LRFN2, CHRM1, GIT1, KALRN, ADAM10, DCC, DISC1, NSF, DLG2, LRFN5, CPEB3, LRFN1, GRIN1, LIN7B, GABRB3, HTR5A, DLG4, GRIA1, CACNG3, USP6, NEFH, PSD, LZTS3, GRM1, KCNB1, SYN2, BSN, RTN1, GRIN2B, DNAJC6, LRRTM2, SYN3, GRM5, SYT11, DLG1, CABP1, INSYN2B, GABRA5, CACNG8, CHRNA1, SPTBN1, GRIN2A, ANKS1B, RTN3, CDK5R1, CPEB1, GRID1, GNG3, MPP2, IQSEC3, GRM3, INSYN2A, TSC1, PRRT1, NEURL1, TIAM1, CACNG7, CACNG2, GABRA6, SEMA4C, GABRA4, STRN, LRRTM3, SLC8A2, SHISA8, LRRC7, RTN4, ABHD17A, ABHD17B, P2RX6, CAMK2A, GABRG2, ARHGAP44, NPTN, SLC8A1, NOS1, LRFN3, HOMER1, RPS19, CDKL5, DTNB, FAM81A, NGFR, SHISA7, PRR12, GABRA1, SHANK1
Column: 12672_2025_3575_MOESM2_ESM.xlsx-Sheet1-GOCC_POSTSYNAPTIC_SPECIALIZATION_signal

Paper: PMC12474803
